Paper: PMC12320814
Gene lists read by software from the paper's tables and supplementary files (Rummagene). Names were converted to human gene symbols, whatever the organism studied; row order is not kept.

Column: KONI_A_2540504_SM9107.pdf-15-PLPP1
Genes (20): HOPX, NFIL3, ATP10D, C1QB, KLHDC7B, ADAM19, CD101, RBPJ, GCNT1, TMIGD2, ZNF683, CD226, SARDH, CD9, SLC2A8, RAB3GAP1, LOC102723407, MAST4, IFI44L, NDFIP2

Column: KONI_A_2540504_SM9107.pdf-15-CD24
Genes (18): RASSF4, JAKMIP1, SNX18, NKG7, GDF15, EOMES, CST3, GTPBP8, NUPR1, GZMK, CD27, TOX2, IGFBP7, CD200R1, KRT18, SERPINA1, CLDN4, SPP1

Column: KONI_A_2540504_SM9107.pdf-15-CTNNAL1
Genes (37): DOK2, DDX3Y, JUN, RGS2, DNAJB6, CDKN2C, MLKL, SQSTM1, C17orf67, LDLR, CD83, PMAIP1, RGS16, GNA15, NKRF, USPL1, GLA, PLIN2, NAF1, CGAS, SFTPA1, H2AC25, NAPSA, ULBP2, UBB, PPP1R15A, TNF, HSPA4, DUSP1, ATF3, CCT4, SOD1, AQP3, TCP1, NABP1, CCDC117, NUDC

Column: KONI_A_2540504_SM9107.pdf-15-IFIT5
Genes (38): UBE2L6, SPATS2L, TNFSF10, TRIM22, XAF1, LY6E, LAP3, APOL2, PPM1K, WARS1, PARP12, PARP14, OASL, MTM1, PARP9, NT5C3A, PML, OAS2, NMI, NUB1, DDX60, HSH2D, DTX3L, EIF2AK2, TRAFD1, HERC6, IRF7, TRIM38, MT2A, DGLUCY, IFI16, TMEM140, BST2, ETV7, SHFL, PLSCR1, SP110, FMR1

Column: KONI_A_2540504_SM9107.pdf-16-SFTPA2
Genes (19): PTP4A1, SNAP23, GPN1, UBC, SLBP, MORF4L2, EIF1AD, NAA16, DDIT3, H2AC6, CLK1, SFTPC, HSD17B7, CDC42EP3, LRIF1, ERN1, ERO1B, PPP1R2, TSPYL2

Column: KONI_A_2540504_SM9107.pdf-16-APOL6
Genes (21): DRAP1, GBP4, CD48, N4BP1, RBCK1, GPBP1, SAT1, SP100, SLFN5, PSMB9, SAMHD1, STOM, CASP1, TYMP, PHF11, IFITM1, RNF213, CHST12, CARD16, ADAR, TMEM123
